Paper: PMC12669739
Gene lists read by software from the paper's tables and supplementary files (Rummagene). Names were converted to human gene symbols, whatever the organism studied; row order is not kept.

Column: 41418_2025_1534_MOESM1_ESM.docx-2-Gene
Genes (11): ACTB CASP3 CCNA2 CDC25A CDK4 CDKN1A EIF4E GADD45A MYC PCNA SEMA3G
